Gene lists read by software from the paper's tables and supplementary files (Rummagene). Names were converted to human gene symbols, whatever the organism studied; row order is not kept.

Genes (8): C12orf57, C2, C3, C4A, C5, C6, C7, C9
Column: Data_Sheet_1.docx-1-Patient
Caption: electronic medical records and the clinical characteristics of the 30 inpatients are described in **Supplementary Table 1**  Click here for additional data file

Paper: PMC7604306
